Source: Rummagene, which extracts columns of genes from supplementary tables. Genes are given as human symbols even where the study used another organism, and not in the table's order.

Genes (14): DCAF10 INTS14 KIFAP3 KLF2 MCF2L2 MYOZ2 NEDD4L PDGFC RALGAPA1 RIMS2 SEMA4B TTK TUBG1 UNC13B
Column: fimmu-13-873330.nxml--Gene_Name
Caption: levels between S. aureus/E. coli and the control group were analyzed (fold change > **2**)  The top 20 differential m6A methylation peaks in the E. coli groupLOC616254\TTKSEMA4BKIFAP3MYOZ2RALGAPA1LOC523461NEDD4LTUBG1RIMS2MCF2L2UNC13BDCAF10KLF2INTS14PDGFC

Paper: PMC9014013
